Paper: PMC9779791
Source: Rummagene, which extracts columns of genes from supplementary tables. Genes are given as human symbols even where the study used another organism, and not in the table's order.

Column: elife-79585.pdf-106-status
Genes (13): RBP7, EGR1, STMN1, IL33, ADM5, FAU, IFITM1, ETS2, CD74, CST3, ACKR1, NR4A1, IGFBP4

Column: elife-79585-supp2.xlsx-Sheet1-rowid
Caption: clusters. A full list of DEGs in shown in Figure 2 is given in **Supplementary file 2**  Differentially expressed genes of each cluster.A list of differentially expressed genes of each cluster. The table contains gene symbols, corresponding clusters, average log2 fold-change values, percents of cells expressing this gene in groups 1 and 2, p values, and adjusted p-values
Genes (88): PCOLCE2, MMP2, CXCL12, CENPF, MT1X, CRTAC1, BIRC5, CP, NOTCH3, EFEMP1, GSN, CYP1B1, APOE, PRELP, CDKN3, CD55, CHI3L2, CFH, INHBA, DEFB1, CCN2, H4C3, APOD, RERGL, PCLAF, FBLN2, PRG4, FGFBP2, FABP4, STEAP4, ARHGDIB, FABP3, CKS2, MFAP4, SORBS2, UBE2C, TAGLN, CFD, DCN, COL1A1, SERPINA1, HMGB2, MYH11, AMTN, SPARC, POSTN, COL5A1, SYNPO2, CCN1, TUBB4B, C1QTNF3, CRLF1, TGFBI, SNCG, TOP2A, MT2A, COL6A1, MT1A, LGI4, RGS5, SELENOP, COL3A1, COL1A2, COL5A2, COL18A1, CILP, H2AZ1, CRABP2, STMN1, FNDC1, FN1, TNFRSF11B, GPX3, PLN, NR2F2, TNFAIP6, SFRP2, CLU, CPE, COL6A3, NNMT, HTRA1, TUBA1B, PTTG1, SPON2, TINAGL1, CHI3L1, ECRG4

Column: elife-79585-supp2.xlsx-Sheet1-gene
Genes (104): FGFBP2, SERPINA1, STMN1, SFRP2, CHI3L2, CFD, POSTN, BIRC5, CHI3L1, ECRG4, TNFAIP6, STEAP4, SNCG, MYL9, INHBA, FBLN1, GPX3, NNMT, TAGLN, TNFRSF11B, IFITM1, GSN, MMP2, DEFB1, EFEMP1, AMTN, RGS5, SPARCL1, FNDC1, FABP3, TPM2, FBLN2, CDKN3, COL5A1, CENPF, MT1A, H2AZ1, CLU, FN1, HES4, PLN, DCN, PTTG1, CYP1B1, MT2A, HMGB2, CKS2, APOD, TINAGL1, PPP1R14A, LMOD1, COL5A2, PRELP, CCN1, COL18A1, SYNPO2, APOE, MT1X, CRABP2, NOTCH3, MFAP4, SERPINF1, COL3A1, CRLF1, VCAN, IGFBP7, NR2F2, PCOLCE2, CCN2, COL6A3, TUBA1B, TUBB4B, TOP2A, ACTA2, CPE, HTRA1, CD55, PRG4, TGFBI, CP, ARHGDIB, COL1A2, SPON2, COL1A1, PLA2G2A, CFH, H4C3, C11orf96, CRTAC1, LGI4, SPARC, FABP4, CXCL12, UBE2C, MYH11, COL6A1, CILP, PCLAF, SELENOP, RERGL, SORBS2, C1QTNF3, TUBB, ADIRF
